Paper: PMC6092802
Gene lists read by software from the paper's tables and supplementary files (Rummagene). Names were converted to human gene symbols, whatever the organism studied; row order is not kept.

Column: 12885_2018_Article_4705.nxml--Gene_Symbol
Caption: MSH6 had significant expression differences across clusters but no survival advantages or disadvantages (Table **5**)  Relative Expression and Survival Correlation of Mismatch Repair Genesn = 15MLH1MLH3MSH2MSH3MSH6PMS1PMS2EXO1
Genes (37): ATR ATRIP BAP1 CDC45 CHEK1 CIZ1 EXO1 FEN1 GINS1 GINS2 GINS3 GINS4 HUS1 LIG1 MCM10 MCM2 MCM3 MCM4 MCM5 MCM6 MCM7 MLH1 MLH3 MSH2 MSH3 MSH6 PCNA PMS1 PMS2 POLD1 POLE RAD1 RAD17 RAD9A RFC4 RPA1 RPS19

Column: 12885_2018_Article_4705.nxml--Gene
Genes (8): EXO1 MLH1 MLH3 MSH2 MSH3 MSH6 PMS1 PMS2
